Source: Rummagene, which extracts columns of genes from supplementary tables. Genes are given as human symbols even where the study used another organism, and not in the table's order.

Genes (5): IL1B IL1R2 NOS1 NOS2 IL17A
Column: v1.xml-Table_2-Gene

Paper: PMC5697711
